Paper: PMC6842290
Source: Rummagene, which extracts columns of genes from supplementary tables. Genes are given as human symbols even where the study used another organism, and not in the table's order.

Column: ott-12-9117.nxml--Node_1; ott-12-9117.nxml--Node_2
Caption: S2. And STRING v11.0 was used to present their biological interaction network (Figure 7, **Tables 3**)  The Interactions Of The Co-Expression Genes With RHOC For Hepatic Carcinoma With Metastasis In The Biological Network (STRING)GAS2L1FKBP8FOXO3MAP2K3TNS1BCL2L1ASCC2RHOCMYL9
Genes (9): FOXO3, ASCC2, TNS1, MAP2K3, MYL9, RHOC, BCL2L1, GAS2L1, FKBP8
